Paper: PMC4403006
Gene lists read by software from the paper's tables and supplementary files (Rummagene). Names were converted to human gene symbols, whatever the organism studied; row order is not kept.

Column: v1.xml-Table_I-Gene_name
Genes (16): CSAG1 CSAG2 CTAG1A DDX43 FMR1NB FTHL17 GAGE4 GAGE7 MAGEA1 MAGEA12 MAGEA2B MAGEA3 MAGEA4 MAGEA6 MAGEA8 SSX7
